Gene lists read by software from the paper's tables and supplementary files (Rummagene). Names were converted to human gene symbols, whatever the organism studied; row order is not kept.

Genes (54): ABCC1 ADAM17 AKT1 ALOX15 ALOX5 AURKA BCL2 BRAF CA9 CDK1 CDK2 CDK4 CHEK1 CXCR2 CYP2C19 DPP4 EGFR EP300 ESR1 ESR2 F3 HSD11B1 HTR1A LCK MET MIF MMP13 MMP14 MMP3 MMP7 MMP8 MMP9 NFE2L2 NOS2 NR1H2 NR3C1 PPARA PPARG PTGER2 PTGS1 PTGS2 PTPN2 RAF1 RORC RPS6KB1 SERPINE1 SLC6A4 STAT3 TLR4 TLR9 TNF TOP1 TYR VDR
Column: ECAM2021-6629761.nxml--Gene_name
Caption: degree of correlation between curcuma and UC, and their detailed information is shown in **Table 2**  Information on potential targets and the topological attributesAKT1EGFRTNFSTAT3PTGS2MMP9ESR1EP300TLR4PPARGSERPINE1CDK4NR3C1CDK1CDK2MMP3ADAM17CHEK1LCKMMP13CXCR2MMP14MMP7RPS6KB1CA9NOS2PTGS1TLR9ALOX5METMMP8RAF1AURKABCL2ESR2F3MIFNFE2L2TOP1ALOX15DPP4PTPN2ABCC1PPARAVDRCYP2C19BRAFHTR1ARORCSLC6A4TYRNR1H2PTGER2HSD11B1

Paper: PMC8225429
